Paper: PMC3139512
Source: Rummagene, which extracts columns of genes from supplementary tables. Genes are given as human symbols even where the study used another organism, and not in the table's order.

Column: genes-01-00440.nxml--Kinetically_Normal_with
Caption: so these were deleted from the bait vector. Thirty-five interactors were isolated and validated (**Table 1**)  Proteins Identified in Two Hybrid ScreenSUMO2AKAP9SPINK101700019N19RIK (2)POLR2BENAHH3F3B (3)5730469M10RIKPHF12MRRFOCIAD1 (2)B9D1MORN2ATOH8SRGNPENK1BRP44 (3)INSL3 (2)EMX1GSG1 (3)OAZ3 (3)MIIP
Genes (12): AKAP9, ATOH8, B9D1, EMX1, ENAH, MIIP, MORN2, MRRF, PHF12, POLR2B, SRGN, SUMO2
